Gene lists read by software from the paper's tables and supplementary files (Rummagene). Names were converted to human gene symbols, whatever the organism studied; row order is not kept.

Genes (112): AOC3 FBXO32 SSBP1 MGP SYNPO2 ATIC TXNIP ZC3HAV1L QPCT AQP1 RNF125 ISG20 THBS1 TMTC1 CHGB SOX4 TAGLN ASCL2 MFAP5 GPSM2 RBMS3 TBXAS1 TPD52L1 ARMC10 COMT SORD FHL1 CHRDL1 SLC29A1 CCDC80 PRKAR2B SPON1 GLIPR2 TCN1 BHLHE41 PROX1 GREM2 SCARA5 MSRB3 MAP3K20 RARRES2 ECRG4 BMP2 TMEM47 LPAR1 DCN NIBAN1 FGL2 GPM6B IFITM3 LZTS3 ROR1 CLDN1 AXIN2 PTN IFITM2 EFEMP1 EDIL3 BEX4 PAFAH1B3 SRPX MEST B3GNT7 MYLK ENC1 FBLN1 FZD3 DACH1 ZEB2 SPARCL1 FAM107B GPC6 TMEM97 WDR77 PLCL2 MAF GGH ARID3A GCG PCDH7 OLFM1 MYL9 MET NR3C1 OGN SNTB1 AZGP1 RCAN1 ABI3BP IL1R2 ADAMDEC1 SLC4A4 ADH1B NUP37 CFH APCDD1 HACD4 PRIMA1 EMP1 CNN1 CPM TMEM237 SIDT1 PTP4A1 PPM1H GIMAP4 TNS1 TGFBI MYH11 PAG1 THRB GEMIN6
Column: 13020_2022_588_MOESM2_ESM.xlsx-Sheet1-ABCA8
Caption: help of network pharmacology and bioinformatics techniques, we used the Bisogenet plugin in Cytoscape 3.**2**  Additional file 2: Table S2. The CC-related targets from GEO

Genes (9): HSPA1A PRKACA MDM2 RELA PARP1 HSP90AB1 JUN PRKCA APP
Column: 13020_2022_Article_588.nxml--Proteins
Caption: key components were identified from the crude extract of CR, i.e., cinnamic acid (tR: 26.**3**)  The results of molecular docking studies of five main ingredients in the active sites of nine proteins performed using AutoDockCinnamic acidPRKCAHSP90AB1APPRELAJUNMDM2PRKACAHSPA1APARP1

Genes (133): CASP9 NR1H2 PRKACA HTR2A PRKCQ TYMP HCAR2 GSR CYP11B2 MAPT GABRA2 FASN CHRM5 MAP2 CXCR1 MAOA CYP1B1 MTTP DGAT2 JUN ADH1A BACE1 SIGMAR1 CA1 ADORA1 DRD1 CHRM3 PARP1 TACR1 CHRM2 PRSS3 CTSK HPGDS ADRA1B PRKCE CASP3 RELA TACR2 CYP11B1 NOS2 PDE3A MCL1 ADH1B MAOB S1PR1 DHCR7 NR3C2 TBXA2R ALOX5 TOP2A ADH1C HAS2 CA2 NCOA2 RXRA CNR1 AKR1B1 CASP8 PTGS1 GABRA6 PRKCH IDO1 PLK1 PRKCA TRPV1 ADRB2 F3 CDK4 TRPV4 NFE2L2 DRD2 AOC3 CASP1 SLC16A1 GABRA1 KCNMA1 DPEP1 F10 SLC6A3 GABRA3 CDC25A OPRM1 ESR2 APOB IFNB1 ADORA2A SCN5A GABRA5 S1PR3 SLC6A4 APP TXNRD1 CHRNA7 MAPK8 HSD11B2 NR1H4 SHH CCR1 CA4 CAT AKR1C3 KCNH2 IRF3 IGF1R TLR4 GLRA1 PRKCB CDC25B PRKCG CDK6 TRPA1 BCL2 CYP2A6 MDM2 CHRM1 NFKBIA MAPK14 TGM2 ICAM1 CHRM4 TGFB1 PRKCD HSPA1A NR4A1 ADRA1A CHRNA2 ITK PIK3CG PTGS2 CNR2 CASR HSP90AB1 C5AR1
Column: 13020_2022_588_MOESM1_ESM.xlsx-Sheet1-ACHE
Caption: databases, i.e., TCMSP and SwissTargetPrediction, to explore the candidate drug targets of the above **1**  Additional file 1: Table S1. The candidate drug targets of CR

Genes (110): EED SQSTM1 STUB1 COPS5 FN1 PIK3R1 MAPK1 YBX1 JUN HSPA1A PPP1CA HNRNPU CTNNB1 FLNA BTRC EEF1A1 CDC5L FBXO6 GAPDH HSPB1 ITGA4 AKT1 RNF2 LMNA TUBB RB1 MDM2 EP300 CAND1 ESR1 CUL5 RELA YWHAQ VHL FUS UBE2I KAT5 TUBA1A ACTB HSP90AB1 HSPD1 MYC RPA2 NPM1 UBC CDKN1A CUL3 CBL HDAC6 HNRNPA1 XRCC6 HSPA8 APP CUL7 SMAD3 ARRB2 CCDC8 SMAD4 STAT3 SP1 HDAC1 SMAD2 GRB2 CRK PRKDC TRAF6 PRKCA YWHAE HDAC2 RPS27A GSK3B HSPA4 XPO1 TP53 VCP U2AF2 EWSR1 NFKB1 RACK1 SHC1 CDK2 AR HSP90AA1 YWHAG YWHAB NR3C1 HSPA1B PML CREBBP PRKACA PRKN FBXW11 SMURF1 PPARG VCAM1 EGFR CLTC SRC SNW1 MYH9 MCM2 CUL1 YWHAZ BRCA1 CSNK2B CDK1 PARP1 CAV1 HSPA5 NTRK1
Column: 13020_2022_588_MOESM3_ESM.xlsx-Sheet1-ABL1
Caption: help of network pharmacology and bioinformatics techniques, we used the Bisogenet plugin in Cytoscape **3**  Additional file 3: Table S3. The potential core targets

Paper: PMC8905814
